Paper: PMC4300495 (part 6 of 6)
Gene lists read by software from the paper's tables and supplementary files (Rummagene). Names were converted to human gene symbols, whatever the organism studied; row order is not kept.

Column: msb0010-0774-sd22.xlsx-Clusters-Unnamed_424
Genes (6): OSMR, PRORP, PTPRR, SEC61A1, SUMO1, WRAP73

Column: msb0010-0774-sd22.xlsx-Clusters-Unnamed_425
Genes (7): ARHGEF2, DCAF8, ESPL1, NRBP1, RAC3, SCAMP4, UCP2

Column: msb0010-0774-sd22.xlsx-Clusters-Unnamed_426
Genes (7): BLTP2, COPS7A, GOLM2, NHERF1, RAG1, UBQLN2, UCP3

Column: msb0010-0774-sd22.xlsx-Clusters-Unnamed_427
Genes (6): DONSON, GRAP2, RAN, SECISBP2L, UBXN1, VARS1

Column: msb0010-0774-sd22.xlsx-Clusters-Unnamed_428
Genes (7): ARHGAP29, DERL2, LAP3, RANBP1, TMEM94, TUBA3D, VDAC3

Column: msb0010-0774-sd22.xlsx-Clusters-Unnamed_429
Genes (7): KLHL5, LRRC37B, MAP4K4, PIEZO1, RANBP2, VHL, ZNF691

Column: msb0010-0774-sd22.xlsx-Clusters-Unnamed_430
Genes (7): ARHGEF6, DERA, FLYWCH2, KIAA0586, RARA, TRAPPC12, WNT2B

Column: msb0010-0774-sd22.xlsx-Clusters-Unnamed_431
Genes (7): CGAS, INSIG2, IRAK4, RARB, RASAL2, URB2, YWHAB

Column: msb0010-0774-sd22.xlsx-Clusters-Unnamed_432
Genes (7): ADAMTS2, COPS4, RARG, SDF4, TSC22D2, YWHAG, ZNF554

Column: msb0010-0774-sd22.xlsx-Clusters-Unnamed_433
Genes (7): CRBN, NRG2, PCMTD1, RASA2, RGP1, SERPINA10, YWHAZ

Column: msb0010-0774-sd22.xlsx-Clusters-Unnamed_434
Genes (7): BCAR1, LCMT2, MYO15A, OSR2, RB1, SF1, TBC1D7

Column: msb0010-0774-sd22.xlsx-Clusters-Unnamed_435
Genes (6): AKAP12, ARID4A, HSPA14, MFAP3L, TNFRSF12A, ZNF7

Column: msb0010-0774-sd22.xlsx-Clusters-Unnamed_436
Genes (7): CNBP, KDM5A, PDZD8, PITPNM1, PRKAG2, SHISA5, ZNF518A

Column: msb0010-0774-sd22.xlsx-Clusters-Unnamed_437
Genes (6): ANKFY1, KIAA0753, RBBP4, RIN1, WAC, ZNF35

Column: msb0010-0774-sd22.xlsx-Clusters-Unnamed_438
Genes (7): C2CD2L, DTL, IKBIP, POMP, RALGPS1, RBBP5, ZNF143

Column: msb0010-0774-sd22.xlsx-Clusters-Unnamed_439
Genes (7): AREL1, LARS1, RBBP7, SOCS5, SPPL3, UCHL5, ZNF207

Column: msb0010-0774-sd22.xlsx-Clusters-Unnamed_440
Genes (7): CSAD, CSDE1, RBL1, SDC3, SEC24D, TC2N, ZC3HC1

Column: msb0010-0774-sd22.xlsx-Clusters-Unnamed_441
Genes (7): ACTL6B, IFRD2, MTFMT, PHF7, RAPGEF2, RBL2, RHOBTB1

Column: msb0010-0774-sd22.xlsx-Clusters-Unnamed_442
Genes (7): ARHGAP32, CEP20, FAM8A1, PRRC2A, RBP1, SV2A, TDP2

Column: msb0010-0774-sd22.xlsx-Clusters-Unnamed_443
Genes (7): ASB2, DCUN1D3, DDX39B, GULP1, RAPGEF5, RBM19, RBP2

Column: msb0010-0774-sd22.xlsx-Clusters-Unnamed_444
Genes (7): ATP2C2, CLIC5, HSD17B8, OPN1LW, SLC43A2, SNX17, UBE2J1

Column: msb0010-0774-sd22.xlsx-Clusters-Unnamed_445
Genes (7): AFMID, BRWD1, FXR1, RECQL, SPCS2, TRIAP1, ZBTB40

Column: msb0010-0774-sd22.xlsx-Clusters-Unnamed_446
Genes (6): EXOG, GIT2, JKAMP, PABPN1, REL, TLR9

Column: msb0010-0774-sd22.xlsx-Clusters-Unnamed_447
Genes (7): ARHGEF11, COIL, DCUN1D1, PPHLN1, RELA, XYLB, ZNF543

Column: msb0010-0774-sd22.xlsx-Clusters-Unnamed_448
Genes (7): CRYZL1, ELMO1, GET4, NANS, RELB, SF3A2, ZNF573

Column: msb0010-0774-sd22.xlsx-Clusters-Unnamed_449
Genes (7): DPF2, FKBP7, GAB2, KCTD5, MAGEC1, UHMK1, ZNF239

Column: msb0010-0774-sd22.xlsx-Clusters-Unnamed_450
Genes (7): DRAM2, FBXO42, HS3ST1, NUB1, REST, RUSC2, SYMPK

Column: msb0010-0774-sd22.xlsx-Clusters-Unnamed_451
Genes (7): DOP1B, FBXW5, RBM10, RFX1, SARAF, SGSM2, TBC1D20

Column: msb0010-0774-sd22.xlsx-Clusters-Unnamed_452
Genes (7): ARHGAP44, CCSER2, DNAJB11, DUSP15, H4C9, RFX3, THOC1

Column: msb0010-0774-sd22.xlsx-Clusters-Unnamed_453
Genes (6): ABI1, H2AC15, INPP5K, RCE1, RFX5, ZFAND6

Column: msb0010-0774-sd22.xlsx-Clusters-Unnamed_454
Genes (7): H2AC14, MAP3K20, MIX23, PDCD6IP, RFXAP, SLC12A6, TOLLIP

Column: msb0010-0774-sd22.xlsx-Clusters-Unnamed_455
Genes (6): PHAX, RHD, RNF216, SCO2, SH2B3, TMEM207

Column: msb0010-0774-sd22.xlsx-Clusters-Unnamed_456
Genes (5): ABCC5, DNAJC10, FAM193B, H2BC13, SH2D3C

Column: msb0010-0774-sd22.xlsx-Clusters-Unnamed_457
Genes (5): ABCF2, BRD2, SEMA5B, SH2D3A, WDR5B

Column: msb0010-0774-sd22.xlsx-Clusters-Unnamed_458
Genes (5): ABCB6, ANKIB1, PRRC1, PTPRU, ROBO2

Column: msb0010-0774-sd22.xlsx-Clusters-Unnamed_459
Genes (6): ATP9A, DDX49, MUC12, NADK2, RORA, XAF1

Column: msb0010-0774-sd22.xlsx-Clusters-Unnamed_460
Genes (6): ARPC5, EDIL3, GRPEL2, KLHL24, P4HTM, RORB

Column: msb0010-0774-sd22.xlsx-Clusters-Unnamed_461
Genes (7): ARPC4, H2BC17, PM20D2, PPP1R12C, RPS6KA2, TRPM7, TSPAN5

Column: msb0010-0774-sd22.xlsx-Clusters-Unnamed_462
Genes (7): ARPC3, CC2D1A, DUS2, H4C4, NUBP2, RREB1, TMEM68

Column: msb0010-0774-sd22.xlsx-Clusters-Unnamed_463
Genes (7): ARPC1B, DCAF16, FAM199X, H4C12, RXRA, TMEM132A, TSFM

Column: msb0010-0774-sd22.xlsx-Clusters-Unnamed_464
Genes (7): ACTR3, CLN6, H4C11, PREB, RXRB, SPIN4, TMEM160

Column: msb0010-0774-sd22.xlsx-Clusters-Unnamed_465
Genes (6): ACTR2, ARL4C, H4C3, ODAM, RXRG, UBE2F

Column: msb0010-0774-sd22.xlsx-Clusters-Unnamed_466
Genes (7): ACSM3, ARL4A, ARPC2, H4C8, HERC6, TRMT61B, ZNF280B

Column: msb0010-0774-sd22.xlsx-Clusters-Unnamed_467
Genes (7): FRY, H4C2, HECTD2, PHIP, SATB1, TNK2, TTC38

Column: msb0010-0774-sd22.xlsx-Clusters-Unnamed_468
Genes (6): FAM13A, FBXO34, FLOT1, H4C5, LDLRAD3, SET

Column: msb0010-0774-sd22.xlsx-Clusters-Unnamed_469
Genes (7): CNKSR1, DYNC2I1, FAM76B, H4C13, LPCAT3, SIAH2, USP47

Column: msb0010-0774-sd22.xlsx-Clusters-Unnamed_470
Genes (7): ANKZF1, ATG16L1, EFS, OR1E2, SESN3, SIM2, ZNF256

Column: msb0010-0774-sd22.xlsx-Clusters-Unnamed_471
Genes (7): BCDIN3D, DARS2, DET1, KATNB1, LHFPL2, SIX3, TAGLN2

Column: msb0010-0774-sd22.xlsx-Clusters-Unnamed_472
Genes (7): ADI1, ALG3, DYRK2, RNF31, SKI, TUBA1B, ZNF664

Column: msb0010-0774-sd22.xlsx-Clusters-Unnamed_473
Genes (7): CPNE8, DUSP11, PLEKHJ1, RACK1, RHOT1, SKIL, SLC75A1

Column: msb0010-0774-sd22.xlsx-Clusters-Unnamed_474
Genes (7): B3GLCT, CEP192, COQ7, DHX16, SKP2, VAV3, YOD1

Column: msb0010-0774-sd22.xlsx-Clusters-Unnamed_475
Genes (7): GEMIN2, GPNMB, MTPAP, NAGK, SLC17A2, SLC2A2, SLC38A6

Column: msb0010-0774-sd22.xlsx-Clusters-Unnamed_476
Genes (6): BAIAP2, CWC27, MAP1S, PPM1D, SNAI2, UBE2Q1

Column: msb0010-0774-sd22.xlsx-Clusters-Unnamed_477
Genes (6): ETNK2, GAS7, MAEA, MERTK, OSGEP, SMARCA1

Column: msb0010-0774-sd22.xlsx-Clusters-Unnamed_478
Genes (7): ASXL2, DGKE, NPLOC4, SEMA4D, SMARCA2, TCIRG1, ZNF714

Column: msb0010-0774-sd22.xlsx-Clusters-Unnamed_479
Genes (7): FBXL8, LANCL1, MFN1, SMARCA4, SORBS1, TLCD4, YBX3

Column: msb0010-0774-sd22.xlsx-Clusters-Unnamed_480
Genes (7): API5, NGLY1, SH2B2, SLC30A7, SMARCB1, SMYD5, TBC1D2

Column: msb0010-0774-sd22.xlsx-Clusters-Unnamed_481
Genes (7): ABCA7, PDLIM5, SELENOS, SMARCC1, STRADB, THOC5, ZNF362

Column: msb0010-0774-sd22.xlsx-Clusters-Unnamed_482
Genes (6): AMBRA1, ARHGAP15, CCDC117, SMARCC2, TGOLN2, YARS1

Column: msb0010-0774-sd22.xlsx-Clusters-Unnamed_483
Genes (7): BPNT1, BRK1, KHDRBS1, PDXK, SMARCD1, TTL, WDR11

Column: msb0010-0774-sd22.xlsx-Clusters-Unnamed_484
Genes (7): BTN3A3, FAM117B, GNA13, KHSRP, NSFL1C, SMARCD2, VPS35

Column: msb0010-0774-sd22.xlsx-Clusters-Unnamed_485
Genes (7): AVIL, BTN2A2, DCAF6, GPCPD1, PRKRA, SMARCD3, XXYLT1

Column: msb0010-0774-sd22.xlsx-Clusters-Unnamed_486
Genes (7): ATP8A1, CAND1, GLIPR2, KIF1C, NOP14, SMARCE1, UBQLN4

Column: msb0010-0774-sd22.xlsx-Clusters-Unnamed_487
Genes (7): CDK13, FAM20C, GRAP, IFITM3, MARVELD2, SUMO3, WSB2

Column: msb0010-0774-sd22.xlsx-Clusters-Unnamed_488
Genes (7): IQGAP2, KLHL9, NSA2, PDE8B, PSMG2, SNAI1, VKORC1L1

Column: msb0010-0774-sd22.xlsx-Clusters-Unnamed_489
Genes (7): FRS2, NDRG2, PGRMC2, RPRM, RTCA, SNAPC1, TMEM65

Column: msb0010-0774-sd22.xlsx-Clusters-Unnamed_490
Genes (7): ERO1B, N4BP2L2, NEU3, RDH10, SNAPC2, SRSF9, USP37

Column: msb0010-0774-sd22.xlsx-Clusters-Unnamed_491
Genes (7): ANKRD46, DIABLO, FAM3C, MYH13, RUNDC3A, SNAPC3, SPTBN4

Column: msb0010-0774-sd22.xlsx-Clusters-Unnamed_492
Genes (7): ACAA2, AKIP1, FAM120AOS, LILRB4, PABPC4, SNAPC4, SRPRB

Column: msb0010-0774-sd22.xlsx-Clusters-Unnamed_493
Genes (7): DDX18, RAPGEF4, RNASEH2A, SH3GLB2, SOX2, WIZ, ZXDB

Column: msb0010-0774-sd22.xlsx-Clusters-Unnamed_494
Genes (6): FKBPL, MOSPD2, P3H3, PRP4K, PTPN21, SOX4

Column: msb0010-0774-sd22.xlsx-Clusters-Unnamed_495
Genes (7): AGPAT2, CIT, CPNE1, DUSP22, SIL1, SLC35G1, SOX5

Column: msb0010-0774-sd22.xlsx-Clusters-Unnamed_496
Genes (7): AP3D1, IFI44, LDHAL6A, MAP4K5, OTUD7B, PDIA2, SOX9

Column: msb0010-0774-sd22.xlsx-Clusters-Unnamed_497
Genes (7): ATPAF1, COQ8A, H2AC11, MAP4K1, POMT1, PPTC7, SOX10

Column: msb0010-0774-sd22.xlsx-Clusters-Unnamed_498
Genes (7): CCDC47, GPR180, H1-10, NISCH, PINK1, SCGB1D2, SP1

Column: msb0010-0774-sd22.xlsx-Clusters-Unnamed_499
Genes (7): CYP4F8, DMRT2, MRPL44, RETREG3, RPL14, SCYL3, SP2

Column: msb0010-0774-sd22.xlsx-Clusters-Unnamed_500
Genes (6): CELF2, OIP5, PELI2, PSTPIP1, SLX1B, SP3

Column: msb0010-0774-sd22.xlsx-Clusters-Unnamed_501
Genes (7): ASPSCR1, DCTN6, PAQR7, PELI1, RRAS2, SP4, SYT7

Column: msb0010-0774-sd22.xlsx-Clusters-Unnamed_502
Genes (7): B3GNT2, BIRC6, MRAS, SART1, SP100, TAF1D, TENT2

Column: msb0010-0774-sd22.xlsx-Clusters-Unnamed_503
Genes (7): DERL1, ENTREP3, INA, LRRC47, RASA3, SPI1, ZNF800

Column: msb0010-0774-sd22.xlsx-Clusters-Unnamed_504
Genes (7): CNKSR2, CNOT9, LENG1, SLC12A7, SPIB, SPIN3, USP31

Column: msb0010-0774-sd22.xlsx-Clusters-Unnamed_505
Genes (6): ABLIM3, MAVS, PLAC1, PRPF4, SREBF2, WDR25

Column: msb0010-0774-sd22.xlsx-Clusters-Unnamed_506
Genes (7): ANO6, CD93, HBS1L, KLHL42, PRPF3, SIRAL1, SRF

Column: msb0010-0774-sd22.xlsx-Clusters-Unnamed_507
Genes (7): KDM8, KIFAP3, NLRC4, SCAF11, SRY, U2AF1L4, ZNF460

Column: msb0010-0774-sd22.xlsx-Clusters-Unnamed_508
Genes (7): DDX21, FAM76A, GOLGA8A, HIVEP3, LPCAT1, PDE10A, SSBP1

Column: msb0010-0774-sd22.xlsx-Clusters-Unnamed_509
Genes (7): ARHGAP26, JADE1, PLD6, SIGIRR, SLC26A1, SSX5, ZMYM3

Column: msb0010-0774-sd22.xlsx-Clusters-Unnamed_510
Genes (6): ARID5A, NACAD, NOLC1, POF1B, SLC39A11, SS18

Column: msb0010-0774-sd22.xlsx-Clusters-Unnamed_511
Genes (7): AIMP1, AVPI1, FOXRED2, HACD2, MAN1A2, RGL1, STAT1

Column: msb0010-0774-sd22.xlsx-Clusters-Unnamed_512
Genes (6): EDA2R, PHLDB1, SRSF11, STAT2, TRAFD1, VCPIP1

Column: msb0010-0774-sd22.xlsx-Clusters-Unnamed_513
Genes (6): EFTUD2, MLC1, PAAF1, PNPLA6, SAV1, STAT3

Column: msb0010-0774-sd22.xlsx-Clusters-Unnamed_514
Genes (7): FASTKD5, FLAD1, MCF2L, PRSS21, RPL23, RWDD4, STAT4

Column: msb0010-0774-sd22.xlsx-Clusters-Unnamed_515
Genes (5): DNAJC5, DNMBP, LMAN2, PPIG, STAT6

Column: msb0010-0774-sd22.xlsx-Clusters-Unnamed_516
Genes (6): ADAM33, AURKA, DOCK9, MLLT11, ZNF667, ZRANB2

Column: msb0010-0774-sd22.xlsx-Clusters-Unnamed_517
Genes (7): FNBP4, NOD2, SLC25A43, SNRNP40, SUPT5H, UBXN6, UQCR11

Column: msb0010-0774-sd22.xlsx-Clusters-Unnamed_518
Genes (7): ARHGEF12, AZI2, ITFG1, SLC27A3, SUV39H1, TJP2, VMA21

Column: msb0010-0774-sd22.xlsx-Clusters-Unnamed_519
Genes (7): CCNY, DDX23, MMP25, SACK1D, SLC27A2, TACC1, TNS2

Column: msb0010-0774-sd22.xlsx-Clusters-Unnamed_520
Genes (7): ADAM17, ADAMTS10, ATG3, IL24, KIF23, OR6T1, SRGAP2

Column: msb0010-0774-sd22.xlsx-Clusters-Unnamed_521
Genes (7): COPS7B, ICMT, KDELR3, NPEPPS, PATL1, TAF1, TMUB1

Column: msb0010-0774-sd22.xlsx-Clusters-Unnamed_522
Genes (7): BCL2L12, DEPTOR, GTPBP1, LTO1, RASD2, TAF2, TDRKH

Column: msb0010-0774-sd22.xlsx-Clusters-Unnamed_523
Genes (6): CD2AP, CDC42BPB, KCTD10, LRTOMT, TAF4, USP46

Column: msb0010-0774-sd22.xlsx-Clusters-Unnamed_524
Genes (7): ABHD2, NIBAN2, NSUN6, RBM39, SH3BP1, TAF4B, TSSK6

Column: msb0010-0774-sd22.xlsx-Clusters-Unnamed_525
Genes (7): CBLC, NUP155, OTUB2, PSMG3, PXDC1, TAF5, TMEM115

Column: msb0010-0774-sd22.xlsx-Clusters-Unnamed_526
Genes (6): DDA1, DDI2, PLXNB2, POLR1F, SEC24C, TAF6

Column: msb0010-0774-sd22.xlsx-Clusters-Unnamed_527
Genes (6): ADAMTS5, FBXL15, ISG15, TAF7, THOC3, TMED4

Column: msb0010-0774-sd22.xlsx-Clusters-Unnamed_528
Genes (6): BTN3A2, DCAF10, SAFB2, SHC2, SYVN1, TAF9

Column: msb0010-0774-sd22.xlsx-Clusters-Unnamed_529
Genes (7): BIRC7, BTN3A1, EIF5B, FBN3, RASGRP3, RNASEH1, TAF10

Column: msb0010-0774-sd22.xlsx-Clusters-Unnamed_530
Genes (7): AQR, BTN2A1, COL25A1, NEIL2, PTPN23, RIPOR1, TAF11

Column: msb0010-0774-sd22.xlsx-Clusters-Unnamed_531
Genes (7): CORO7, DOCK4, LCLAT1, MYO18B, NUDT6, SH2B1, TAF12

Column: msb0010-0774-sd22.xlsx-Clusters-Unnamed_532
Genes (7): ATG4C, LRIG1, OBI1, SART3, SLC2A6, SLC41A1, TAF13

Column: msb0010-0774-sd22.xlsx-Clusters-Unnamed_533
Genes (7): ANXA10, HSH2D, LPCAT4, NLRX1, PTPN22, RIPOR2, TAL1

Column: msb0010-0774-sd22.xlsx-Clusters-Unnamed_534
Genes (7): MPV17L, NPHP3, PCLAF, PLPBP, SYNE3, TAL2, WDR73

Column: msb0010-0774-sd22.xlsx-Clusters-Unnamed_535
Genes (7): ATCAY, BCLAF1, GK5, LAT, PRAF2, TAT, TBC1D17

Column: msb0010-0774-sd22.xlsx-Clusters-Unnamed_536
Genes (6): ALG2, CNTN2, EIF4A3, GAS2L3, HPS5, INVS

Column: msb0010-0774-sd22.xlsx-Clusters-Unnamed_537
Genes (6): DOCK7, FBXO31, MATR3, RNF24, RSPH14, TBL1X

Column: msb0010-0774-sd22.xlsx-Clusters-Unnamed_538
Genes (7): DHX38, EEIG2, PADI2, RBFA, SERPINB12, SIT1, TBP

Column: msb0010-0774-sd22.xlsx-Clusters-Unnamed_539
Genes (7): AHDC1, ATG16L2, BMS1, BORA, GPR176, SEC14L4, TBX2

Column: msb0010-0774-sd22.xlsx-Clusters-Unnamed_540
Genes (7): CEP170, MIDN, PXMP4, RND1, RNF149, TBX5, UBA5

Column: msb0010-0774-sd22.xlsx-Clusters-Unnamed_541
Genes (7): DUSP28, MCMBP, NRM, SGSM3, TCEA1, UBE3D, ZC3H11A

Column: msb0010-0774-sd22.xlsx-Clusters-Unnamed_542
Genes (6): DDX46, GADD45GIP1, PCLO, PRR4, TCF4, TNIP3

Column: msb0010-0774-sd22.xlsx-Clusters-Unnamed_543
Genes (7): GIT1, MGAT4B, RNF212, STARD13, TBC1D4, TBX3, WDR76

Column: msb0010-0774-sd22.xlsx-Clusters-Unnamed_544
Genes (6): DBNL, DERL3, HNF1A, TMC6, TMEM62, UBAP2L

Column: msb0010-0774-sd22.xlsx-Clusters-Unnamed_545
Genes (7): DCAF17, G3BP2, HNF1B, RNF185, RNF44, XKR6, ZC3H7A

Column: msb0010-0774-sd22.xlsx-Clusters-Unnamed_546
Genes (7): DOLK, RACGAP1, SACK1H, SEC16A, TCF3, UBXN11, ZC3H12A

Column: msb0010-0774-sd22.xlsx-Clusters-Unnamed_547
Genes (7): ABCC12, ANKRD26, ASRGL1, BLNK, DPY19L4, TCF7L2, ZBTB5

Column: msb0010-0774-sd22.xlsx-Clusters-Unnamed_548
Genes (6): FBXO11, KHDC4, KIF14, PKN3, TUSC1, ZEB1

Column: msb0010-0774-sd22.xlsx-Clusters-Unnamed_549
Genes (7): AGAP1, DENND3, EIF4E3, PUM3, SCHIP1, TCF12, WDR26

Column: msb0010-0774-sd22.xlsx-Clusters-Unnamed_550
Genes (7): ADAMTSL5, KLHL15, LRRK2, RBM8A, RHOD, SACM1L, TCF20

Column: msb0010-0774-sd22.xlsx-Clusters-Unnamed_551
Genes (7): DCAF11, NCCRP1, PILRA, SEPHS2, THRAP3, UBXN10, VPS72

Column: msb0010-0774-sd22.xlsx-Clusters-Unnamed_552
Genes (6): DUSP16, HNRNPDL, MLX, POMZP3, SH3KBP1, ZBTB41

Column: msb0010-0774-sd22.xlsx-Clusters-Unnamed_553
Genes (6): MIGA1, PTBP3, PTGR1, SOCS7, TRB, ZBP1

Column: msb0010-0774-sd22.xlsx-Clusters-Unnamed_554
Genes (6): CLPB, EFR3B, HDAC5, ITSN2, PPP1R11, UBXN2B

Column: msb0010-0774-sd22.xlsx-Clusters-Unnamed_555
Genes (7): DEF6, FARSB, MYH15, RASL11A, RPL10L, SNX27, TDG

Column: msb0010-0774-sd22.xlsx-Clusters-Unnamed_556
Genes (7): ARHGEF4, MAP1LC3B, PCNX1, PEDS1-UBE2V1, SNUPN, SRXN1, TEAD1

Column: msb0010-0774-sd22.xlsx-Clusters-Unnamed_557
Genes (6): ACTR1A, ARHGEF3, KRT80, PLCH1, TFAP2A, VANGL1

Column: msb0010-0774-sd22.xlsx-Clusters-Unnamed_558
Genes (5): ASAP1, RASGRP1, SHARPIN, TFAP2B, TMCC1

Column: msb0010-0774-sd22.xlsx-Clusters-Unnamed_559
Genes (6): CDCA3, DOP1A, PDIA6, PLB1, TFAP2C, TRAT1

Column: msb0010-0774-sd22.xlsx-Clusters-Unnamed_560
Genes (6): KLHL23, NOSIP, RASSF5, TFCP2, TRAP1, ZNF292

Column: msb0010-0774-sd22.xlsx-Clusters-Unnamed_561
Genes (5): ASPRV1, MON2, NR2F1, RBM12, TNNI3K

Column: msb0010-0774-sd22.xlsx-Clusters-Unnamed_562
Genes (6): ENDOD1, G3BP1, KCTD3, NR2F2, RNF217, TRPT1

Column: msb0010-0774-sd22.xlsx-Clusters-Unnamed_563
Genes (6): ATG10, JPT1, SUGP2, TFDP1, ZNF746, ZSWIM8

Column: msb0010-0774-sd22.xlsx-Clusters-Unnamed_564
Genes (6): GP6, RASSF4, SETX, TFDP2, WASF2, ZNF483

Column: msb0010-0774-sd22.xlsx-Clusters-Unnamed_565
Genes (7): CEND1, CMTR1, KBTBD7, SLC25A13, SNX19, SPRED1, TFF1

Column: msb0010-0774-sd22.xlsx-Clusters-Unnamed_566
Genes (6): ACAD11, AVL9, CHST15, RCL1, RHBDL3, TFF3

Column: msb0010-0774-sd22.xlsx-Clusters-Unnamed_567
Genes (6): EVL, FSTL4, KRT28, OR14I1, RBM7, TGIF1

Column: msb0010-0774-sd22.xlsx-Clusters-Unnamed_568
Genes (7): CHD6, MXRA7, NCKIPSD, NFASC, RBM6, TGM2, ZNF579

Column: msb0010-0774-sd22.xlsx-Clusters-Unnamed_569
Genes (6): CUTA, FBXW9, LRCH1, RBM5, THRA, TMEM41B

Column: msb0010-0774-sd22.xlsx-Clusters-Unnamed_570
Genes (5): ALYREF, RAPGEF6, THRB, UBXN2A, ZC3H3

Column: msb0010-0774-sd22.xlsx-Clusters-Unnamed_571
Genes (7): ARHGEF35, CD244, GRAMD4, NKX2-1, RNF135, TSHZ1, ZNF431

Column: msb0010-0774-sd22.xlsx-Clusters-Unnamed_572
Genes (7): ACBD6, CLCC1, IGIP, PRMT3, PTCRA, RAB8B, TLE4

Column: msb0010-0774-sd22.xlsx-Clusters-Unnamed_573
Genes (7): ACSF3, LZIC, METAP1, MPHOSPH9, NR2E1, RUMY4, UBASH3A

Column: msb0010-0774-sd22.xlsx-Clusters-Unnamed_574
Genes (6): CARD11, CEP68, DHRS2, PDE12, SHC3, TM4SF4

Column: msb0010-0774-sd22.xlsx-Clusters-Unnamed_575
Genes (5): FAM120B, JMJD1C, RFTN1, TNNI2, TOPORS

Column: msb0010-0774-sd22.xlsx-Clusters-Unnamed_576
Genes (6): CPNE2, DDX39A, DIP2A, MAP1LC3A, RIPK4, TOP2A

Column: msb0010-0774-sd22.xlsx-Clusters-Unnamed_577
Genes (6): ATP11B, ATP6V0D2, ERRFI1, OLIG2, TOP2B, USP32

Column: msb0010-0774-sd22.xlsx-Clusters-Unnamed_578
Genes (6): ANLN, CARD6, FAM168A, HNRNPR, SVIP, TP53

Column: msb0010-0774-sd22.xlsx-Clusters-Unnamed_579
Genes (6): DDX4, KLHL22, LY6G6F, MRPS31, NBEAL2, TP73

Column: msb0010-0774-sd22.xlsx-Clusters-Unnamed_580
Genes (6): FBH1, NDFIP2, NR2C1, P4HA3, SRRM1, VPS13A

Column: msb0010-0774-sd22.xlsx-Clusters-Unnamed_581
Genes (6): CCDC57, DENND4A, EXOC6B, NR2C2, PDP1, PLXDC2

Column: msb0010-0774-sd22.xlsx-Clusters-Unnamed_583
Genes (6): AKAP8, EPS8L1, KRT73, OTUD3, TSPY1, ZC3H12C

Column: msb0010-0774-sd22.xlsx-Clusters-Unnamed_584
Genes (6): DDHD2, IFNE, PALMD, SAP18, TSLP, TTF1

Column: msb0010-0774-sd22.xlsx-Clusters-Unnamed_585
Genes (6): FNBP1L, KBTBD6, PPIP5K2, SMNDC1, TRIML1, TTK

Column: msb0010-0774-sd22.xlsx-Clusters-Unnamed_586
Genes (5): BCAS2, HIRA, LAX1, TUBB2B, ZC3H7B

Column: msb0010-0774-sd22.xlsx-Clusters-Unnamed_587
Genes (6): CLEC16A, EMILIN3, NME9, RASIP1, SF3A1, TWIST1

Column: msb0010-0774-sd22.xlsx-Clusters-Unnamed_588
Genes (5): KLHL13, KRT26, MRPL20, NPM3, TXNRD1

Column: msb0010-0774-sd22.xlsx-Clusters-Unnamed_589
Genes (6): ARHGAP17, DCAF15, FKBP15, TUBB4A, UBE2A, USP50

Column: msb0010-0774-sd22.xlsx-Clusters-Unnamed_590
Genes (6): ELP2, RPGRIP1L, SUMO4, TUBB4B, UBE2I, ZNF605

Column: msb0010-0774-sd22.xlsx-Clusters-Unnamed_591
Genes (5): LARP6, MAN2B2, NDRG1, SESTD1, UBTF

Column: msb0010-0774-sd22.xlsx-Clusters-Unnamed_592
Genes (6): DPY19L1, POTEE, TESK2, UCHL1, WDR20, ZNF823

Column: msb0010-0774-sd22.xlsx-Clusters-Unnamed_593
Genes (6): ANXA8, CD2BP2, CDC42BPG, FBXO44, NR1H2, SZT2

Column: msb0010-0774-sd22.xlsx-Clusters-Unnamed_594
Genes (6): CARMIL1, POTEF, RBM14, USF1, VPS26B, VPS39

Column: msb0010-0774-sd22.xlsx-Clusters-Unnamed_595
Genes (5): DNAJC16, NACC1, PPIE, STAP2, USF2

Column: msb0010-0774-sd22.xlsx-Clusters-Unnamed_597
Genes (5): KHNYN, NLRP3, PAG1, SEC23B, VDR

Column: msb0010-0774-sd22.xlsx-Clusters-Unnamed_598
Genes (5): ANGEL1, PDGFC, SEC23A, TIRAP, VRK1

Column: msb0010-0774-sd22.xlsx-Clusters-Unnamed_599
Genes (5): BCCIP, BTBD9, CAP2, CRTC1, VRK2

Column: msb0010-0774-sd22.xlsx-Clusters-Unnamed_600
Genes (5): CAP1, CDC42SE1, CORO2A, MAU2, STK11IP

Column: msb0010-0774-sd22.xlsx-Clusters-Unnamed_601
Genes (5): CDC42SE2, NSD2, OSBPL8, PPWD1, SYNCRIP

Column: msb0010-0774-sd22.xlsx-Clusters-Unnamed_602
Genes (5): JPH2, MYBBP1A, OSBPL9, SLC35A3, WNT2

Column: msb0010-0774-sd22.xlsx-Clusters-Unnamed_603
Genes (5): ABCB9, ACTR3B, DDX17, OSBPL10, WNT3

Column: msb0010-0774-sd22.xlsx-Clusters-Unnamed_604
Genes (5): CHERP, KCTD12, PHF3, RHOJ, WT1

Column: msb0010-0774-sd22.xlsx-Clusters-Unnamed_606
Genes (5): IPO7, SEC61G, SRGAP1, TNFRSF13C, XPO1

Column: msb0010-0774-sd22.xlsx-Clusters-Unnamed_607
Genes (5): ACAP3, NOP56, PDP2, TGDS, YY1

Column: msb0010-0774-sd22.xlsx-Clusters-Unnamed_608
Genes (5): ANP32B, LRR1, LRRC7, ZFP36, ZFYVE26

Column: msb0010-0774-sd22.xlsx-Clusters-Unnamed_609
Genes (5): PRDX4, SEMA6A, SENP8, TMEM131, ZBTB14

Column: msb0010-0774-sd22.xlsx-Clusters-Unnamed_610
Genes (5): ARRDC3, KCTD2, SLU7, SPATA2L, ZIC1

Column: msb0010-0774-sd22.xlsx-Clusters-Unnamed_611
Genes (5): PITPNM2, PRPF8, SEC14L2, ZG16B, ZIC2

Column: msb0010-0774-sd22.xlsx-Clusters-Unnamed_613
Genes (5): LOXHD1, PAICS, PDSS1, SH3RF1, ZNF8

Column: msb0010-0774-sd22.xlsx-Clusters-Unnamed_614
Genes (5): IRGQ, LEMD3, NHSL3, TBL3, ZNF10

Column: msb0010-0774-sd22.xlsx-Clusters-Unnamed_615
Genes (5): FBXO27, P3H4, SLC7A11, TRPV4, ZNF76

Column: msb0010-0774-sd22.xlsx-Clusters-Unnamed_617
Genes (5): IVNS1ABP, SH2D4A, SHPK, XIRP2, ZBTB16

Column: msb0010-0774-sd22.xlsx-Clusters-Unnamed_619
Genes (5): ARHGAP8, ARHGEF28, IGF2BP1, IRAK1BP1, ZBTB17

Column: msb0010-0774-sd22.xlsx-Clusters-Unnamed_620
Genes (5): APOL2, ARAP3, IGF2BP3, TRIM40, ZMYM2

Column: msb0010-0774-sd22.xlsx-Clusters-Unnamed_621
Genes (5): AMER1, IGF2BP2, POTEH, ZDHHC6, ZNF217

Column: msb0010-0774-sd22.xlsx-Clusters-Unnamed_622
Genes (5): CLEC7A, FARS2, MTCH1, TRIM69, ZNF224

Column: msb0010-0774-sd22.xlsx-Clusters-Unnamed_623
Genes (5): MIB2, MTCH2, UNKL, USP39, ZNF232

Column: msb0010-0774-sd22.xlsx-Clusters-Unnamed_624
Genes (5): DUSP19, GAREM1, NFAT5, PANX1, PRDM2

Column: msb0010-0774-sd22.xlsx-Clusters-Unnamed_625
Genes (5): EVI5, KCTD11, MICAL1, NUDC, TMEM59L

Column: msb0010-0774-sd22.xlsx-Clusters-Unnamed_626
Genes (5): DAP3, EPS8L2, NLRP4, QPCT, SRSF10

Column: msb0010-0774-sd22.xlsx-Clusters-Unnamed_627
Genes (5): NCKAP1, PAX8, PLEKHG2, RHBDD3, TICAM1

Column: msb0010-0774-sd22.xlsx-Clusters-Unnamed_628
Genes (5): BRPF1, KLK5, MEI1, MRPL36, SMR3B

Column: msb0010-0774-sd22.xlsx-Clusters-Unnamed_630
Genes (5): COMMD1, EPS8L3, MAFK, NBPF14, TXNL4A

Column: msb0010-0774-sd22.xlsx-Clusters-Unnamed_631
Genes (5): KCTD7, MAP7D3, POU2F3, UTS2, ZNF212

Column: msb0010-0774-sd22.xlsx-Clusters-Unnamed_632
Genes (5): ARHGAP10, FREM1, KAT6A, MXRA5, TCERG1

Column: msb0010-0774-sd22.xlsx-Clusters-Unnamed_633
Genes (5): DNAAF4, MAGED2, NR4A3, SMC6, TMEM186

Column: msb0010-0774-sd22.xlsx-Clusters-Unnamed_634
Genes (5): BBS10, DEDD2, NUP214, PLEKHG4, RNPS1

Column: msb0010-0774-sd22.xlsx-Clusters-Unnamed_636
Genes (5): CBLL1, NCOA4, RTTN, SASS6, SRSF8

Column: msb0010-0774-sd22.xlsx-Clusters-Unnamed_637
Genes (5): APOBEC2, CSRP3, DOK3, RASSF6, ZDHHC5

Column: msb0010-0774-sd22.xlsx-Clusters-Unnamed_638
Genes (5): ATL3, DCP1B, FOSL1, SF3A3, SPSB1

Column: msb0010-0774-sd22.xlsx-Clusters-Unnamed_639
Genes (5): HNRNPA0, NOL11, RUFY1, SSPN, USP12

Column: msb0010-0774-sd22.xlsx-Clusters-Unnamed_642
Genes (5): ASCC3, BRWD3, COL18A1, HMGA2, TSLIG3A

Column: msb0010-0774-sd22.xlsx-Clusters-Unnamed_643
Genes (5): ALX1, DOCK8, KANK2, SF3B2, TAB3

Column: msb0010-0774-sd22.xlsx-Clusters-Unnamed_644
Genes (5): CDK2AP1, KIF2C, POC1B, SPRY4, TMEM87A

Column: msb0010-0774-sd22.xlsx-Clusters-Unnamed_646
Genes (5): ANP32A, DSTN, MMACHC, PITPNM3, WDR62

Column: msb0010-0774-sd22.xlsx-Clusters-Unnamed_647
Genes (5): CPSF6, KRT79, NGDN, NPRL3, SLA2

Column: msb0010-0774-sd22.xlsx-Clusters-Unnamed_649
Genes (5): DNAJB4, DPF1, MEGF10, NAT16, REXO2

Column: msb0010-0774-sd22.xlsx-Clusters-Unnamed_652
Genes (5): CHAF1B, KBTBD13, KRR1, SPATS2L, UBASH3B

Column: msb0010-0774-sd22.xlsx-Clusters-Unnamed_653
Genes (5): LRP10, LZTR1, PWP1, SYDE1, VSIG8

Column: msb0010-0774-sd22.xlsx-Clusters-Unnamed_654
Genes (5): KDM5C, LSM6, PLEKHG3, RHPN2, USP6

Column: msb0010-0774-sd22.xlsx-Clusters-Unnamed_656
Genes (5): ABHD12, HPS4, NRARP, STRAP, USP9Y

Column: msb0010-0774-sd22.xlsx-Clusters-Unnamed_660
Genes (5): AXIN1, CASP12, FAM162A, POLG2, UBE2Q2
